Paper: PMC12363628
Source: Rummagene, which extracts columns of genes from supplementary tables. Genes are given as human symbols even where the study used another organism, and not in the table's order.

Column: ANIE-64-e202502880-s001.pdf-6-H3A
Genes (7): H1-3 H1-1 H1-5 H2BC21 C2 C4A H1-2
